Paper: PMC10661930
Source: Rummagene, which extracts columns of genes from supplementary tables. Genes are given as human symbols even where the study used another organism, and not in the table's order.

Column: DataSheet_1.docx-0-Unnamed_0
Caption: by transducing the lentivirus containing the firefly luciferase genes into the cell lines ( **Figures S2C, D**)  Click here for additional data file
Genes (8): IL4, CXCL8, IL6, CXCL10, IL10, IL2, IL17A, CCL2

Column: DataSheet_1.docx-1-Unnamed_0
Caption: by transducing the lentivirus containing the firefly luciferase genes into the cell lines ( **Figures S2C, D**)  Click here for additional data file
Genes (9): CCL3, IL10, CXCL10, IL4, IL6, CCL4, CXCL9, VEGFA, CCL2
